Gene lists read by software from the paper's tables and supplementary files (Rummagene). Names were converted to human gene symbols, whatever the organism studied; row order is not kept.

Genes (57): ABCC9, ACTN2, AKAP9, ANK2, ANKRD1, CACNA1C, CACNA2D1, CACNB2, CALM1, CALM2, CALM3, CASQ2, CAV3, CTNNA3, DES, DSC2, DSG2, DSP, EMD, GPD1L, HCN4, JUP, KCND3, KCNE1, KCNE2, KCNE3, KCNE5, KCNH2, KCNJ2, KCNJ5, KCNJ8, KCNQ1, LDB3, LMNB1, PDLIM3, PKP2, PLN, PRKAG2, RANGRF, RBM20, RYR2, SCN10A, SCN1B, SCN2B, SCN3B, SCN4B, SCN5A, SLMAP, SNTA1, TBX5, TGFB3, TMEM43, TNNI3, TNNT2, TRDN, TRPM4, TTN
Column: fcvm-03-00029.nxml--Genes
Caption: Comprehensive arrhythmias panel: 20–60 genes restricted to arrhythmogenic conditions (Table **1**)  Genes included in comprehensive arrhythmias panelsABCC9ACTN2AKAP9ANK2ANKRD1ANKX2.5CACNA1CCACNA2D1CACNB2CALM1CALM2CALM3CASQ2CAV3CTNNA3DESDSC2DSG2DSPEMDGPD1LHCN4JUPKCND3KCNE1KCNE2KCNE3KCNE5KCNH2KCNJ2KCNJ5KCNJ8KCNQ1LDB3LMNPDLIM3PKP2PLNPRKAG2RANGRFRBM20RYR2SCN10ASCN1BSCN2BSCN3BSCN4BSCN5ASLMAPSNTA1TBX5TGFB3TMEM43TNNI3TNNT2TRDNTRPM4TTN

Paper: PMC5018689
